Paper: PMC8489087
Source: Rummagene, which extracts columns of genes from supplementary tables. Genes are given as human symbols even where the study used another organism, and not in the table's order.

Column: 12883_2021_2333_MOESM1_ESM.docx-2-Analyte_1
Caption: or proteins: ACTH, AgRP, BDNF, CNTF, FSH, GH, LH, PRL, and TSH; inflammatory cytokines/chemokines: IL-**1**  Additional file 1: Table 1. A Pearson’s correlation test against the null hypothesis of 0 was conducted for all possible pairs of analytes assayed, controlling for familywise Type I errors using the Benjamini & Hochberg (1995) false discovery rate correction. As there were 528 correlation tests, only those retaining a significant correlation (p ≤ 0.05) after the false discovery rate correction are presented. Table 2. Pearson’s correlation coefficients between pairs of analytes within the Term Birth gestational age subgroup. Only significant correlations (p ≤ 0.05) after controlling for false discovery rate are presented. There were no unique analyte correlations specific to those with Term Birth that were not also significant within the other gestational age subgroups. Table 3. Pearson’s correlation coefficients between pairs of anlytes within the Preterm Birth gestational age subgroup. Only significant correlations (p ≤ 0.05) after controlling for false discovery rate are presented. Table 4. Pearson’s correlation coefficients between pairs of analytes within the Extremely Preterm Birth gestational age subgroup. Only significant correlations (p ≤ 0.05) after controlling for false discovery rate are presented. Figure 1. Visual representation of the direction and strength of the Pearson’s correlation coefficients between analytes assayed within the subgroup with spastic CP. Positive (blue), negative (red), strong (dark shading), and weak (light shading) correlations are depicted. Table 5A. Pearson’s correlation coefficients between pairs of analytes within the subgroup with spastic CP. Complete dataset of significant correlations (p ≤ 0.05) after controlling for false discovery rate are presented. Table 5B. Significant Pearson’s correlations (p ≤ 0.001) between analyte pairs in the subgroup with spastic CP. There were 8 unique positive analyte correlations (bold font) specific to spastic CP that were not significant within the subgroup with mixed tone CP. Figure 2. Visual representation of the direction and strength of the Pearson’s correlation coefficients between analytes assayed within the subgroup with mixed tone CP. Positive (blue), negative (red), strong (dark shading), and weak (light shading) correlations are depicted. Table 6A. Pearson’s correlation coefficients between pairs of analytes within the subgroup with mixed tone CP. Complete dataset of significant correlations (p ≤ 0.05) after controlling for false discovery rate are presented. Table 6B. Significant Pearson’s correlations (p ≤ 0.001) between analyte pairs in the subgroup with mixed tone CP. There were 7 unique positive analyte correlations (bold font) specific to mixed tone CP that were not significant within the subgroup with spastic CP. Figure 3. Visual representation of the direction and strength of the Pearson’s correlation coefficients between analytes assayed within [...]
Genes (8): POMC, IL10, IL1B, CCL5, AGRP, IL1RN, TNF, PLOD1

Column: 12883_2021_2333_MOESM1_ESM.docx-3-Analyte_1
Genes (10): BRD2, CCL5, IL6, IL1B, IL1RN, TNF, AGRP, IL10, POMC, CXCL10

Column: 12883_2021_2333_MOESM1_ESM.docx-4-Analyte_1
Genes (7): TNF, IL6, AGRP, IL1B, IL10, IL1RN, POMC

Column: 12883_2021_2333_MOESM1_ESM.docx-5-Analyte_1
Genes (5): TNF, IL10, IL6, POMC, AGRP

Column: 12883_2021_2333_MOESM1_ESM.docx-6-Analyte_1
Genes (6): POMC, AGRP, CCL5, TNF, CXCL10, BRD2

Column: 12883_2021_2333_MOESM1_ESM.docx-6-Analyte_2
Genes (5): PLOD1, CXCL10, CCL5, TNF, POMC

Column: 12883_2021_2333_MOESM1_ESM.docx-8-Analyte_1
Genes (5): PLOD1, IL10, AGRP, IL1RN, BRD2

Column: 12883_2021_2333_MOESM1_ESM.docx-11-Analyte_1
Genes (10): POMC, IL1RN, IL1B, IL6, AGRP, BDNF, TNF, BRD2, IL10, CCL5

Column: 12883_2021_2333_MOESM1_ESM.docx-12-Analyte_1
Genes (10): BRD2, IL1RN, BDNF, IL10, PLOD1, TNF, POMC, CCL5, CNTF, AGRP

Column: 12883_2021_2333_MOESM1_ESM.docx-13-Analyte_1
Genes (6): CCL5, TNF, IL10, BRD2, IL1RN, AGRP

Column: 12883_2021_2333_MOESM1_ESM.docx-13-Analyte_2
Genes (5): TNF, IL10, PLOD1, CCL5, IL1RN

Column: 12883_2021_2333_MOESM1_ESM.docx-14-Analyte_1
Genes (9): TNF, BDNF, AGRP, BRD2, POMC, IL10, IL1RN, IL6, IL1B

Column: 12883_2021_Article_2333.nxml--Analyte_1
Caption: in distinct analyte correlations different from both Term Birth and Preterm Birth participants (Fig. **4**)  Significant Pearson’s correlations (p ≤ 0.001) between analyte pairs in the Extremely Preterm Birth subgroup. There were 24 unique positive analyte correlations (bold font) specific to the Extremely Preterm Birth subgroup that were not significant within the other gestational age subgroupsAGRPACTHIP-10TNFαTSHIL-1αIL-6IL-10IL-12.p70RANTES
Genes (6): CXCL10, AGRP, CCL5, IL10, IL6, POMC
